Paper: PMC11189536 (part 1 of 2)
Gene lists read by software from the paper's tables and supplementary files (Rummagene). Names were converted to human gene symbols, whatever the organism studied; row order is not kept.

Column: 41598_2024_64251_MOESM3_ESM.xls-Up-Gene_symbol
Genes (1988): AADAC, AAGAB, AASDHPPT, AASS, ABCA6, ABCA8, ABCB1, ABCB7, ABCC9, ABCD3, ABCE1, ABL2, ABRAXAS2, ACACA, ACADL, ACADM, ACADSB, ACAP2, ACAT1, ACAT2, ACBD3, ACBD5, ACE2, ACO1, ACP3, ACSL1, ACSL3, ACSL4, ACSM3, ACSS3, ACTR2, ACTR3, ACTR8, ACVR1C, ADAM10, ADAM17, ADAM23, ADAM28, ADAM9, ADAMTS3, ADAMTS6, ADAMTS9, ADAT1, ADD3, ADGRF1, ADGRF5, ADGRL4, ADGRV1, ADK, ADSS2, AFF4, AFG2A, AGL, AGPAT5, AGPS, AGR2, AGR3, AHCYL1, AHCYL2, AHI1, AIDA, AIFM1, AIM2, AIMP1, AKAP11, AKAP12, AKAP13, AKAP5, AKAP6, AKAP9, ALAS2, ALCAM, ALDH1L2, ALMS1, ALPK1, AMD1, ANGPT2, ANGPTL1, ANK2, ANK3, ANKIB1, ANKMY2, ANKRD12, ANKRD17, ANKRD22, ANKRD26, ANKRD28, ANKRD36, ANKRD36B, ANKRD49, ANKRD50, ANLN, ANP32E, ANXA1, AOX1, AP3B1, AP3M1, AP5M1, APC, API5, AQP9, AQR, ARAP2, ARCN1, AREG, ARFGAP3, ARFGEF1, ARFGEF2, ARG1, ARHGAP11A, ARHGAP11B, ARHGAP12, ARHGAP15, ARHGAP18, ARHGAP21, ARHGAP29, ARHGAP42, ARHGEF12, ARHGEF38, ARID2, ARID4A, ARID4B, ARID5B, ARIH1, ARL13B, ARL4A, ARMC8, ARRDC4, ASCC3, ASH1L, ASNSD1, ASPH, ASPM, ATAD2, ATAD2B, ATF6, ATF7IP, ATG2B, ATG3, ATG4A, ATIC, ATM, ATOSA, ATP10D, ATP11B, ATP11C, ATP13A3, ATP2B1, ATP2C1, ATP6V1A, ATP6V1C1, ATP6V1D, ATP7A, ATP8A1, ATP8B1, ATP8B4, ATR, ATRX, AZI2, B3GNT5, BACH1, BAGE, BAGE3, BAGE4, BAGE5, BANK1, BAZ1A, BAZ1B, BAZ2B, BBOF1, BBX, BCAT1, BCCIP, BCLAF1, BCLAF3, BDP1, BECN1, BICC1, BIRC2, BIRC3, BIRC6, BLM, BLOC1S6, BLTP1, BLTP3B, BLZF1, BMAL2, BMPR1A, BMS1, BMX, BNIP2, BNIP3L, BOD1L1, BRCA2, BRCC3, BRD10, BRD7, BRIP1, BRMS1L, BROX, BRWD1, BRWD3, BTAF1, BTBD8, BUB1, BUB1B, BZW1, BZW2, C11orf58, C1GALT1, C2CD5, C3orf38, C3orf52, C3orf62, C5, C6, C7, C9orf72, CA1, CAB39, CACNA2D1, CACYBP, CADPS2, CALD1, CALU, CAMSAP2, CAND1, CANX, CAPN7, CAPRIN1, CAPRIN2, CAPZA2, CASK, CASP3, CASP4, CAST, CATSPERB, CBX5, CC2D2A, CCDC102B, CCDC112, CCDC14, CCDC141, CCDC146, CCDC171, CCDC18, CCDC186, CCDC25, CCDC43, CCDC47, CCDC59, CCDC66, CCDC80, CCDC82, CCDC88A, CCDC93, CCL20, CCNA2, CCNB2, CCNC, CCNE2, CCNL1, CCNT2, CCP110, CCSER1, CCSER2, CCT2, CCT5, CCT6A, CCT8, CD163, CD226, CD274, CD2AP, CD38, CD84, CD96, CDADC1, CDC27, CDC40, CDC42BPA, CDC5L, CDC6, CDCA7L, CDK1, CDK5RAP2, CDKL5, CDKN2AIP, CDKN3, CEBPZ, CENPE, CENPF, CENPK, CENPN, CENPU, CENPW, CEP112, CEP120, CEP128, CEP135, CEP152, CEP162, CEP170, CEP192, CEP290, CEP295, CEP350, CEP55, CEP57, CEP70, CEP78, CEP83, CEP97, CERT1, CFAP221, CFAP44, CFAP69, CFAP97, CFB, CFH, CFHR1, CFI, CFLAR, CFTR, CHD1, CHD2, CHD6, CHD7, CHD8, CHD9, CHEK1, CHL1, CHM, CHML, CHMP2B, CHORDC1, CHUK, CILP, CIP2A, CIRSR, CKAP2, CKAP2L, CKAP5, CLASP2, CLCN3, CLDN1, CLEC5A, CLIC2, CLINT1, CLIP1, CLOCK, CLTC, CMSS1, CNOT1, CNOT2, CNR1, CNST, CNTLN, CNTRL, COBLL1, COG5, COG6, COIL, COL14A1, COL3A1, COL6A3, COPA, COPB1, COPB2, COPS2, COPS4, CP, CPAP, CPD, CPLANE1, CPM, CPNE3, CPSF2, CPSF3, CPXM1, CR1, CREBRF, CRISP3, CRNKL1, CRYBG3, CSDE1, CSE1L, CSTF3, CTCFL, CTDSPL2, CTNNA1, CTNNB1, CTR9, CTSE, CTSK, CTSL, CTSS, CUL1, CUL2, CUL3, CWC22, CWC27, CWF19L2, CXCL8, CYB5R4, CYBB, CYLD, CYP1B1, CYP51A1, CYP7B1, CYTIP, DAAM1, DARS1, DBF4, DCAF6, DCLK1, DCLRE1A, DCPH1, DCTN4, DCUN1D3, DDIAS, DDR2, DDX1, DDX10, DDX18, DDX20, DDX21, DDX3X, DDX42, DDX46, DDX5, DDX52, DDX60L, DEK, DENND1B, DENND2C, DENND4A, DENND4C, DEPDC1, DHX15, DHX29, DHX32, DHX36, DHX57, DHX9, DIAPH2, DIAPH3, DICER1, DIS3, DIS3L, DKC1, DLD, DLG1, DLG2, DLGAP5, DMD, DMTF1, DMXL1, DMXL2, DNA2, DNAH5, DNAH6, DNAJA1, DNAJC10, DNAJC13, DNAJC2, DNAJC21, DNAJC28, DNAJC3, DNAJC7, DNM1L, DNTTIP2, DOCK10, DOCK11, DOCK2, DOCK5, DOCK7, DOCK8, DOCK9, DOP1A, DPH3, DPP4, DPP8, DPYD, DRC9, DSC2, DSC3, DSE, DSG2, DSP, DST, DTL, DTX3L, DYNC1I2, DYNC2H1, DZIP3, E2F6, EBNA1BP2, ECD, ECHDC1, ECPAS, ECT2, EDEM3, EDRF1, EEA1, EEIG2, EFL1, EFR3A, EGFL6, EHBP1, EHF, EID3, EIF1AX, EIF2A, EIF2AK2, EIF2AK3, EIF2AK4, EIF2B3, EIF2S1, EIF2S2, EIF3A, EIF3D, EIF3H, EIF3J, EIF3M, EIF4A3, EIF4B, EIF4G2, EIF5, EIF5B, ELAPOR2, ELF1, ELF2, ELL2, ELOVL2, ELOVL6, ELOVL7, ELP1, EMC2, EMP1, ENOX2, ENTPD1, EPB41, EPB41L3, EPC2, EPGN, EPHA4, EPRS1, EPS15, EPS8, ERAP2, ERBB4, ERBIN, ERC1, ERCC4, ERCC6L2, ERGIC2, ERI1, ERI2, ERLIN1, ERO1A, ERV3-1, ESCO1, ESCO2, ESF1, ETFDH, EVI5, EXOC1, EXOC2, EXOC4, EXOC5, EXOC6B, EXOSC9, EXPH5, EZH2, F13A1, F5, FABP3, FAM111A, FAM111B, FAM135A, FAM13A, FAM13B, FAM151B, FAM171B, FAM177A1, FAM184A, FAM204A, FAM91A1, FANCD2, FANCI, FANCM, FAP, FAR1, FAR2, FARSB, FASTKD2, FAT1, FBN1, FBXL3, FBXL5, FBXO11, FBXO28, FBXO30, FBXO32, FBXO38, FBXO45, FBXO48, FBXO5, FCHO2, FEM1C, FER, FERMT2, FERRY3, FGD4, FGD6, FGF7, FGL2, FH, FHL5, FIG4, FIGNL1, FILIP1, FILIP1L, FKBP14, FKTN, FLRT3, FLT1, FMN1, FMNL2, FMO1, FMO5, FMR1, FNBP1L, FNDC3A, FNDC3B, FNIP1, FNIP2, FREM2, FRK, FRMD4B, FRS2, FRYL, FSTL1, FUT8, FXR1, FYB1, G2E3, G3BP1, G3BP2, GABPA, GABPB1, GALNT1, GALNT3, GALNT7, GAPT, GAPVD1, GART, GAS2L3, GASK1B, GBE1, GBP2, GBP3, GBP5, GCC2, GCFC2, GCLC, GCLM, GCNT2, GDAP2, GDI2, GEN1, GFM1, GFM2, GFPT1, GGNBP2, GIGYF2, GLIPR1, GLMN, GMPS, GNAI3, GNL2, GNL3, GNPDA2, GNPTAB, GOLGA4, GOLGA5, GOLGB1, GOLIM4, GOLM1, GOLT1B, GOPC, GORAB, GPAM, GPATCH11, GPATCH2, GPATCH4, GPBP1, GPD2, GPN3, GPR171, GPR34, GPSM2, GPX8, GRK3, GSKIP, GSPT1, GTF2H1, GTF3C3, GTPBP4, HACD3, HADHA, HARS1, HAS2, HAT1, HAUS6, HAVCR2, HBB, HBP1, HBS1L, HCFC2, HDAC2, HDLBP, HDX, HEATR1, HEATR5B, HECTD1, HELLS, HELZ, HERC1, HGF, HHIP, HIBCH, HIF1A, HIPK3, HIVEP1, HIVEP2, HLTF, HMCN1, HMGCR, HMGCS1, HMGN5, HMMR, HNRNPA1, HNRNPA1L2, HNRNPA2B1, HNRNPH3, HNRNPR, HNRNPU, HOOK1, HOOK3, HP, HPR, HSD17B4, HSDL2, HSP90AA1, HSP90AB1, HSP90B1, HSPA13, HSPA4, HSPA4L, HSPA5, HSPA8, HSPA9, HSPD1, HSPH1, HTATSF1, IARS1, IARS2, IBTK, ICE1, ICE2, IDE, IDH1, IDI1, IFI16, IFIH1, IFIT3, IFIT5, IFNAR1, IFRD1, IFT57, IFT74, IFT80, IGF1, IGSF6, IKZF5, IL13RA2, IL18, IL18RAP, IL1A, IL1R1, IL1R2, IL1RAP, IL2RA, IL6ST, IMMT, IMPA1, ING3, INPP4B, INTS12, INTS13, INTS7, INVS, IPO11, IPO5, IPO7, IPO8, IQCB1, IQGAP1, IQGAP2, IQUB, IRAG2, IRAK3, IRAK4, IREB2, ITCH, ITGA2, ITGA4, ITGA6, ITGAV, ITGB1, ITGB3, ITGB8, ITK, ITPR2, ITPRID2, ITSN1, ITSN2, IVNS1ABP, IWS1, JAK1, JAK2, JMJD1C, JMY, JRKL, KAT6A, KBTBD2, KCNT2, KDELR3, KDM3A, KDM4C, KDM5A, KDM5B, KDM6A, KDM7A, KIAA0232, KIAA0586, KIAA0825, KIAA1328, KIAA1586, KIDINS220, KIF11, KIF14, KIF15, KIF16B, KIF18A, KIF20A, KIF20B, KIF21A, KIF23, KIF2A, KIF3A, KIF4A, KIN, KLHL2, KLHL4, KLHL8, KMO, KMT2C, KMT2E, KMT5B, KNL1, KNSTRN, KNTC1, KPNA1, KPNA2, KPNA3, KPNA4, KPNB1, KRAS, KRIT1, KRR1, KTN1, KYAT3, KYNU, L3MBTL3, LACC1, LAMA2, LAMA4, LAMB1, LAMC1, LARP1B, LARP4, LARS1, LCA5, LCOR, LCP1, LDHB, LEO1, LGALS8, LIG4, LIMA1, LIPN, LMAN1, LMO7, LOX, LRBA, LRIF1, LRP2, LRP6, LRPPRC, LRRC17, LRRC39, LRRC40, LRRCC1, LRRFIP1, LRRK2, LSG1, LSMEM1, LTN1, LTV1, LUC7L3, LXN, LYAR, LYRM2, LYSMD3, LYST, LZTFL1, MACC1, MACF1, MAK16, MALT1, MAN1A2, MAN2A1, MANEA, MAOA, MAP1B, MAP3K1, MAP3K13, MAP3K2, MAP3K20, MAP3K4, MAP3K7, MAP4K4, MAP7D3, MAP9, MAPDA, MAPK10, MAPK6, MAPRE1, MASTL, MATN2, MATR3, MBD4, MCCC1, MCM6, MCM8, MCTP1, MDM2, MDN1, ME1, ME2, MECOM, MED13, MED23, MED4, MED6, MEF2C, MELK, MET, METAP1, METAP2, METTL14, MFAP1, MFAP3, MFN1, MGA, MGAM, MIA3, MICU2, MIER3, MIMS1, MIOS, MIPOL1, MIS12, MIS18BP1, MKI67, MKKS, MKLN1, MLH1, MLH3, MLLT3, MMP1, MMP16, MMP8, MMRN1, MMS22L, MMUT, MND1, MNDA, MNS1, MON2, MORC4, MORF4L2, MOSPD2, MPDZ, MPHOSPH10, MPHOSPH9, MPP7, MRC1, MRE11, MRPL1, MRPL3, MRPL42, MRTFB, MSANTD4, MSH3, MSH6, MSL3B, MSR1, MTDH, MTERF2, MTF2, MTHFD1, MTHFD2, MTIF2, MTM1, MTMR2, MTMR6, MTREX, MTRF1L, MTRR, MTUS1, MYCBP2, MYO1B, MYO5A, MYO5C, MYO6, MYO9A, MYOF, MYSM1, N4BP2, NAA15, NAA25, NAA35, NAA50, NAALADL2, NAE1, NAMPT, NAP1L1, NAPG, NARS1, NASP, NAV3, NBAS, NBEA, NBEAL1, NBN, NCAM2, NCAPG, NCBP1, NCBP2, NCK1, NCKAP1, NCOA1, NCOA2, NCOA3, NCOA4, NCOA7, NCOR1, NCR3LG1, NDC80, NDUFS1, NECAB1, NEDD1, NEDD4, NEMF, NEXN, NF1, NFAT5, NFE2L2, NFX1, NFXL1, NGDN, NIBAN1, NIN, NIPBL, NKAPD1, NKTR, NLGN1, NLN, NLRC4, NLRP3, NMD3, NNT, NOAZFP, NOC3L, NOL11, NOL8, NOLC1, NOP58, NOSTRIN, NPAT, NPM1, NR1D2, NRDC, NRIP1, NSA2, NSD3, NSF, NSMAF, NSRP1, NSUN6, NT5E, NUCB2, NUCLEOLIN, NUDCD1, NUDT12, NUDT21, NUF2, NUFIP1, NUFIP2, NUP107, NUP133, NUP153, NUP155, NUP205, NUP58, NUP88, NUSAP1, NXT2, OBI1, ODF2L, ODR4, OFD1, OGFOD1, OGFRL1, OGN, OLA1, OLR1, OPA1, ORC3, ORM1, OSBP, OSBPL11, OSBPL8, OSBPL9, OSMR, OTUD4, OTUD6B, OXCT1, OXR1, PAK1IP1, PALB2, PALMD, PALS1, PANX1, PAPOLA, PAPOLG, PAPPA, PARP14, PARP4, PARP8, PARP9, PARPBP, PATJ, PAXBP1, PBDC1, PBK, PBRM1, PCF11, PCLAF, PCM1, PCNX1, PCOLCE2, PDCD4, PDE1A, PDE4D, PDE4DIP, PDE8B, PDGFD, PDGFRA, PDIA6, PDS5A, PDS5B, PDZD8, PELI1, PEX1, PGGT1B, PGM2, PGM2L1, PGM3, PHAX, PHEX, PHF14, PHF20L1, PHF3, PHF6, PHIP, PHKB, PHLDB2, PHTF1, PHTF2, PI15, PIBF1, PIEZO2, PIGA, PIK3C2A, PIK3C3, PIK3CA, PIK3CB, PIK3CG, PIK3R1, PIK3R4, PIKFYVE, PIP5K1B, PITPNB, PJA2, PKHD1L1, PKN2, PKP2, PLA2G2A, PLA2G4A, PLA2G7, PLAA, PLCB1, PLCB4, PLCH1, PLD1, PLEKHA5, PLIN2, PLK4, PLOD2, PLRG1, PLS1, PLS3, PMAIP1, PMPCB, PNISR, PNN, PNPLA8, PNPT1, PNRC2, POGLUT1, POGLUT2, POLA1, POLD3, POLK, POLR2B, POLR3B, POLR3C, PON2, POSTN, PPAT, PPFIA1, PPIG, PPIL4, PPIP5K2, PPP1R12A, PPP1R9A, PPP2CA, PPP2R3A, PPP2R3C, PPP4R2, PPP4R3B, PPP6R3, PPT1, PPWD1, PRC1, PREPL, PREX2, PRKACB, PRKAR2B, PRKD3, PRKDC, PRMT9, PRORP, PROS1, PRP4K, PRPF18, PRPF38B, PRPF39, PRPF40A, PRR14L, PRRC2C, PRRX1, PRTG, PRUNE2, PSAT1, PSD3, PSMC1, PSMC2, PSMC6, PSMD1, PSMD12, PSMD14, PSMD5, PSMD6, PSMD7, PSME4, PSTPIP2, PTBP2, PTCD3, PTER, PTGS2, PTPN11, PTPN13, PTPN2, PTPRC, PTPRK, PUM2, PUM3, PUS10, PUS3, PUS7, PUS7L, PWP1, PYGL, PYROXD1, QSER1, R3HCC1L, RAB11FIP2, RAB18, RAB1A, RAB27A, RAB27B, RAB3GAP1, RAB3GAP2, RAB8B, RABEP1, RABGAP1, RABGAP1L, RABGEF1, RABL3, RACGAP1, RAD17, RAD21, RAD50, RAD51AP1, RAI14, RALGAPA1, RALGPS2, RANBP2, RANBP6, RAP1GDS1, RAPGEF2, RAPGEF5, RAPGEF6, RARRES1, RARS1, RARS2, RASA1, RASA2, RASAL2, RASEF, RASGEF1B, RASGRP3, RB1, RB1CC1, RBAK, RBBP6, RBBP8, RBM25, RBM27, RBM39, RBM41, RBPJ, RCHY1, RDX, RECQL, REL, RESF1, REV1, REV3L, RFC1, RFC3, RFX7, RGS1, RGS5, RHOT1, RIC1, RICTOR, RIF1, RIGI, RIOK1, RIOK2, RIOK3, RIOX2, RIPK2, RIPOR2, RLIM, RMND1, RMP64, RND3, RNF19A, RNF20, RNF6, RNGTT, RNMT, RNPC3, RO60, ROCK1, ROCK2, RORA, RPAP3, RPF2, RPGR, RPGRIP1L, RPL7L1, RPS6KA3, RPS6KA6, RPS6KC1, RRM1, RRM2B, RRN3, RSF1, RSL1D1, RSL24D1, RSPO3, RSPRY1, RSRC1, RSRC2, RTF1, RUFY3, SACM1L, SACS, SAMD9, SAMD9L, SAMHD1, SAMSN1, SAR1B, SASS6, SBNO1, SCAF11, SCAPER, SCEL, SCFD1, SCML1, SCN1A, SCN3A, SCN9A, SCP2, SCYL2, SDAD1, SDCBP, SDCCAG8, SDR16C5, SEC23A, SEC24D, SEC31A, SEC62, SEC63, SECISBP2L, SEL1L, SELE, SEMA3A, SEMA3C, SEMA3D, SENP1, SENP5, SENP6, SERBP1, SERPINB2, SERPINB8, SERPINE2, SESTD1, SETD7, SETDB2, SETMAR, SETX, SF3A3, SF3B1, SGMS2, SGO1, SGO2, SH3GLB1, SHCBP1, SHLD2, SHOC2, SHPRH, SHTN1, SIKE1, SKIC3, SKIL, SLA, SLC10A5, SLC16A1, SLC16A6, SLC16A7, SLC1A3, SLC22A3, SLC25A13, SLC27A2, SLC30A9, SLC36A4, SLC38A1, SLC39A10, SLC39A6, SLC41A2, SLC4A1AP, SLC4A7, SLC5A8, SLC6A14, SLC7A11, SLC7A2, SLCO4C1, SLK, SLMAP, SLTM, SLU7, SMAD2, SMARCA1, SMARCA5, SMARCAD1, SMC1A, SMC2, SMC3, SMC4, SMC5, SMC6, SMCHD1, SMG1, SMU1, SNAP25, SNW1, SNX10, SNX13, SNX16, SNX2, SNX25, SNX4, SNX6, SOCS4, SOD2, SON, SOS1, SOS2, SP100, SPAG5, SPAG9, SPARCL1, SPART, SPDL1, SPDYA, SPICE1, SPOPL, SPP1, SPRTN, SPTLC1, SPTLC3, SPTY2D1, SQLE, SRBD1, SREK1, SREK1IP1, SRFBP1, SRP54, SRP72, SRPK1, SRPK2, SRPRB, SRSF10, SRSF11, SSB, SSR1, SSR3, SSX2IP, ST6GALNAC3, ST8SIA4, STAG1, STAG2, STAM2, STAT1, STEAP1, STEAP2, STEAP4, STIL, STK26, STK32A, STK38L, STRBP, STRN, STT3B, STX17, STXBP3, STXBP4, SUCLA2, SUCLG2, SUCNR1, SUCO, SULF1, SULT1B1, SUPT16H, SUPT20H, SUZ12, SWAP70, SYAP1, SYBU, SYCP2, SYF2, SYNCRIP, SYNE1, SYNE2, SYTL2, TAB2, TAB3, TAF1, TAF1B, TAF1D, TAF2, TAF4B, TAF7, TANC2, TANK, TAOK1, TAOK3, TARS1, TAS2R19, TAS2R20, TASOR2, TASP1, TAX1BP1, TBC1D15, TBC1D23, TBC1D8B, TBK1, TBL1XR1, TCEA1, TCF12, TCP1, TDO2, TDP2, TEC, TERF1, TES, TET2, TEX10, TFAM, TFCP2L1, TFEC, TFRC, TGFBR1, TGS1, THADA, THAP12, THBS1, THBS2, THOC1, THOC2, THUMPD1, THUMPD3, TIGAR, TIMP4, TIPARP, TLK1, TLR1, TLR2, TLR4, TM4SF18, TM9SF3, TMEM144, TMEM263, TMEM87A, TMF1, TMOD2, TMTC3, TMX3, TNC, TNFAIP3, TNFAIP6, TNFSF13B, TNFSF15, TNIK, TNIP3, TNKS2, TNPO1, TOGARAM1, TOM1L1, TOMM70, TOP1, TOP2A, TOP2B, TOPBP1, TOPORS, TOR1AIP2, TP53BP1, TP53BP2, TPP2, TPR, TPT1, TPX2, TRAK2, TRAPPC11, TRAPPC13, TRAPPC8, TRIM2, TRIM22, TRIM33, TRIM38, TRIM44, TRIM59, TRIO, TRIP11, TRIP12, TRMT10C, TRMT11, TRMT1L, TRMT5, TRMT6, TRNT1, TRPM7, TRPS1, TSHZ2, TSLIG3A, TSPYL2, TSR1, TTC17, TTC21B, TTC27, TTC3, TTC39B, TTF2, TTK, TTLL7, TTN, TUT7, TWF1, TXLNG, TXNDC9, TXNRD1, TYW3, U2SURP, UAP1, UBA5, UBA6, UBE4A, UBLCP1, UBR1, UBR2, UBR3, UBR5, UBR7, UBXN2B, UBXN4, UCHL5, UEVLD, UFL1, UFM1, UGDH, UGGT1, UGGT2, UGP2, UPF2, UPF3B, UQCRC2, USF3, USO1, USP1, USP14, USP15, USP16, USP24, USP25, USP32, USP34, USP37, USP38, USP44, USP47, USP53, USP7, USP8, USP9X, USPL1, UTP11, UTP14A, UTP15, UTP18, UTP20, UTP23, UTP25, UTP3, UTRN, VAMP7, VCAM1, VCAN, VEPH1, VEZT, VIRMA, VNN1, VPS13A, VPS13B, VPS13C, VPS13D, VPS26A, VPS35, VPS41, VPS45, VPS50, VPS54, VRK2, VSIG1, VTA1, WAPL, WARS2, WASHC4, WASHC5, WBP4, WDFY3, WDHD1, WDR11, WDR12, WDR17, WDR19, WDR3, WDR35, WDR36, WDR43, WDR48, WDR75, WDR76, WEE1, WNK3, WRN, WWP1, XPO4, XPOT, XRCC2, XRCC4, XRCC5, XRN1, XRN2, YES1, YME1L1, YOD1, YTHDC1, YTHDF3, ZBTB1, ZBTB11, ZBTB21, ZBTB33, ZBTB35, ZBTB38, ZBTB41, ZC3H11A, ZC3H12C, ZC3H13, ZC3H15, ZC3H7A, ZDBF2, ZEB1, ZEB2, ZFAND1, ZFAND5, ZFC3H1, ZFP62, ZFR, ZFX, ZFYVE16, ZGRF1, ZKSCAN8, ZMPSTE24, ZMYM2, ZMYM4, ZMYND11, ZNF10, ZNF100, ZNF106, ZNF107, ZNF117, ZNF12, ZNF121, ZNF134, ZNF136, ZNF138, ZNF14, ZNF140, ZNF143, ZNF146, ZNF148, ZNF160, ZNF165, ZNF175, ZNF184, ZNF189, ZNF195, ZNF208, ZNF215, ZNF24, ZNF253, ZNF254, ZNF260, ZNF267, ZNF277, ZNF28, ZNF280C, ZNF280D, ZNF292, ZNF300, ZNF302, ZNF322, ZNF326, ZNF334, ZNF33A, ZNF33B, ZNF347, ZNF35, ZNF350, ZNF354A, ZNF354B, ZNF37A, ZNF385D, ZNF426, ZNF429, ZNF43, ZNF431, ZNF432, ZNF440, ZNF441, ZNF443, ZNF451, ZNF468, ZNF470, ZNF471, ZNF473, ZNF480, ZNF486, ZNF493, ZNF502, ZNF507, ZNF510, ZNF518A, ZNF518B, ZNF521, ZNF528, ZNF567, ZNF57, ZNF570, ZNF594, ZNF614, ZNF615, ZNF616, ZNF638, ZNF644, ZNF649, ZNF654, ZNF660, ZNF670, ZNF675, ZNF676, ZNF678, ZNF682, ZNF700, ZNF701, ZNF708, ZNF721, ZNF724, ZNF749, ZNF75A, ZNF75D, ZNF761, ZNF770, ZNF780A, ZNF780B, ZNF791, ZNF799, ZNF808, ZNF813, ZNF816, ZNF83, ZNF84, ZNF841, ZNF844, ZNF845, ZNF860, ZNF91, ZNF92, ZNF93, ZNHIT6, ZRANB1, ZRANB2, ZRANB3, ZSCAN12, ZUP1, ZW10, ZWILCH, ZZZ3

Column: 41598_2024_64251_MOESM3_ESM.xls-Down-Gene_symbol
Genes (642): AAMP, ABHD14A, ABHD17A, ACE, ACKR1, ACOT1, ACOT2, ACOT8, ACVRL1, ADAMTS8, ADARB1, ADCY4, ADCY9, ADIRF, ADRA1A, ADRB1, AEBP1, AGER, AGRN, AJAP1, AK1, ALDH3B1, ALS2CL, ANGPTL4, ANO1, AOC3, APBB1, APH1A, APOC1, APRT, ARF5, ARHGEF25, ARHGEF37, ARID5A, ARMC7, ARRDC1, ARRDC2, ATOH8, ATP6V0B, ATP6V1F, ATRAID, B4GAT1, BANF1, BCAM, BIVM, BST2, BTNL9, C10orf67, C11orf71, C12orf75, C15orf61, C19orf33, C1orf198, CA4, CACNG4, CAMK2N1, CAPS, CARHSP1, CASKIN2, CASP12, CASZ1, CAVIN1, CAVIN3, CBX7, CCL5, CCM2L, CCN5, CD1C, CD27, CD3D, CD3E, CD52, CD82, CD8A, CDC34, CDH5, CDIPT, CDK5, CDKN2A, CDPF1, CERS4, CFAP107, CFAP276, CHCHD2, CHIT1, CHTF8, CIMAP1B, CKB, CLDN10, CLDN5, CLEC14A, CLEC3B, CLIC3, CLN3, CMTM8, CNNM3, CNNM4, CNPPD1, COMMD6, COMT, COPE, COPZ2, CORO1A, CORO2B, COX4I2, COX5B, COX6B1, COX7A1, COX8A, CPAMD8, CPNE2, CRIP1, CRIP2, CRYAB, CRYL1, CST6, CST7, CTNND2, CTSF, CTSW, CX3CL1, CX3CR1, CYB561A3, CYGB, CYP2F1, CYSTM1, DAG1, DCTN3, DENND2A, DEPP1, DEXI, DIPK1B, DLL4, DNAL4, DNASE1L3, DOCK6, DOK2, DPP6, DPP7, DPT, DUSP8, DXO, ECI1, ECRG4, EDF1, EDN1, EFCC1, EFEMP2, EFR3B, EGFL7, EHD2, EHD3, ELOVL1, EMD, ENTREP1, ERBB2, ESAM, F10, FADS3, FAM107A, FAM162B, FAM167A, FAM167B, FAM174A, FAM174B, FAM89B, FAXDC2, FCER1A, FCN3, FEZ1, FGFBP2, FGFR4, FIBIN, FLYWCH2, FMOD, FN3K, FOLR1, FOXF1, FOXF2, FOXJ1, FRS3, FRZB, FSCN1, FSTL3, FXYD1, FXYD3, FZD1, G6PC3, GALNT13, GALNT17, GAS6, GATA2, GDPD3, GGTLC1, GIMAP6, GJA4, GJA5, GNA11, GNA14, GNG11, GNG7, GNLY, GPER1, GPIHBP1, GPM6A, GPR108, GPR146, GPR15, GPR157, GPRIN2, GRAMD2A, GRAP, GRIA1, GRK5, GSTM5, GZMA, GZMB, GZMK, H1-10, H1-2, H2AC15, H2AC20, H2AC6, H2AC8, H2BC21, H3C11, H4C3, H4C5, H4C6, HCST, HDHD3, HES1, HEY1, HEY2, HID1, HIF3A, HIGD1B, HIGD2A, HILPDA, HINT2, HLA-DQB1, HLA-DRB5, HLX, HMGCS2, HOXA2, HOXA4, HOXA5, HOXA6, HOXA7, HOXB2, HPCAL1, HPGD, HSPA12B, HYAL1, HYAL2, ICAM2, ID1, ID3, IFI27, IFI35, IFI6, IL2RB, IL32, ING4, INSYN1, IRF2BP2, IRF2BPL, IRF9, ISLR, ITGA3, ITGAL, ITIH5, ITLN2, ITM2A, JAM2, JUND, JUP, KANK3, KCNK17, KCNK3, KCNMB4, KDELR1, KLHDC3, KLK11, KLRF1, KRT7, LAMC3, LAMTOR1, LBH, LDB1, LDLRAD1, LGR5, LIAT1, LPAR3, LRP10, LRP4, LRP5, LRRC32, LRRC46, LRRN4, LRRTM4, LSM2, LSM4, LST1, LTBP2, LTBP3, LTBP4, LY6E, LYRM9, MAL, MAN1C1, MANBAL, MAP4K2, MAPK3, MAPK4, MAPRE3, MATN3, MDGA1, MDK, MFAP4, MFNG, MGAT3, MGST2, MICA, MIF4GD, MINDY1, MKNK2, MLLT6, MMP28, MMRN2, MORN5, MPDU1, MRI1, MRPL11, MRPL21, MRPL34, MRPL43, MRPS18A, MS4A15, MVB12B, MYO15B, MYOZ1, MYRF, NDRG2, NDRG4, NDUFA11, NDUFA2, NDUFA3, NDUFA7, NDUFB4, NDUFS7, NDUFV1, NENF, NHERF2, NKD1, NKG7, NLGN4Y, NME3, NMRAL1, NMUR1, NOP10, NOS1, NOTCH4, NR1H2, NR2F2, NRM, NRN1, NUDT14, NXF3, NXN, NYNRIN, OLFML2A, ORAI1, ORAI3, OTUB1, OTUD1, PARP12, PAXX, PCBD1, PCBP4, PCDHB5, PCED1B, PDGFA, PDGFB, PDK2, PDLIM2, PDZK1IP1, PECAM1, PEMT, PEX39, PGAP2, PGGHG, PHF1, PIGQ, PIK3C2B, PIK3IP1, PIN1, PKDCC, PKIG, PKN1, PKNOX2, PLA2G1B, PLA2G5, PLAC8, PLAC9, PLCD1, PLEKHB1, PLLP, POLR2E, POLR2F, PPIL6, PPM1K, PPP1R11, PPP1R13L, PPP1R14A, PPP2R5B, PRDX5, PRELP, PRF1, PRKD2, PRR5L, PRSS8, PRUNE1, PSENEN, PSMB9, PTCH1, PTCH2, PTGIR, PTGIS, PTMS, PTPRCAP, PTRHD1, PXMP4, RAB11B, RAB17, RAB1B, RAB25, RAB35, RAB7A, RABAC1, RAC2, RAMP2, RAMP3, RARRES2, RASIP1, RASL12, RBP2, RGCC, RGL2, RGN, RGS9, RHBDD2, RHBDF1, RHOF, RHOG, RNF122, RNF167, RNF182, RNF26, ROBO4, ROMO1, RORC, RPL18A, RPLP2, RPS21, RRAS, RTL8A, RTL8C, RXFP1, RXRG, S100A16, S100A3, S100A4, SCAMP2, SCAMP3, SCARA3, SCARB1, SCGB1A1, SCGB3A1, SCN4B, SCNN1B, SCNN1G, SCUBE1, SDC1, SEC14L4, SECTM1, SELENOW, SEMA3B, SEMA5A, SEMA6A, SERTM1, SF3B5, SFTA2, SGCA, SGCG, SH2D3C, SH3GLB2, SHANK3, SHARPIN, SHC2, SHISA3, SIGIRR, SLC15A3, SLC22A17, SLC25A11, SLC29A1, SLC35E2B, SLC38A5, SLC39A13, SLC44A2, SLC51B, SLC5A1, SLC5A9, SLC61A1, SLC6A16, SLC6A4, SLC75A1, SLC9B1, SLCO1A2, SLCO2A1, SMAD6, SMAD7, SNRPC, SNX33, SOSTDC1, SOX17, SOX7, SPINT1, SPINT2, SPNS2, SPOCK2, SSBP3, SSH3, SSTR1, ST3GAL4, ST6GALNAC2, ST6GALNAC5, ST6GALNAC6, ST8SIA6, STARD10, STARD3, STARD8, STPG1, SULT1A1, SULT1A2, SULT1C4, SULT2B1, SUSD2, SVBP, SYDE1, SYNPO, SYT17, TACR3, TAF1C, TAGLN, TBCB, TBX2, TBX3, TBX4, TBX5, TCF21, TDRD10, TEAD2, TECR, THAP7, TIE1, TIMM17B, TIMP2, TIMP3, TLE5, TMEM100, TMEM109, TMEM119, TMEM120A, TMEM125, TMEM130, TMEM140, TMEM141, TMEM147, TMEM160, TMEM178A, TMEM179B, TMEM204, TMEM205, TMEM216, TMEM219, TMEM222, TMEM229B, TMEM25, TMEM258, TMEM37, TMEM53, TMEM80, TMSB15A, TMT1A, TNFRSF14, TNNC1, TNS1, TPPP3, TRAPPC6A, TRIB2, TRIL, TRIR, TRMT112, TSLIG3C, TSPAN1, TSPAN18, TSPAN4, TSPAN7, TSPAN8, TSPAN9, TUBG2, TYROBP, UBA7, UNC13D, VAMP2, VAMP5, VANGL2, VAT1, VGLL1, VIPR1, VKORC1, VMA22, VPS25, VPS28, VPS72, VSIG2, WBP2, WDR83OS, WFDC1, WFS1, WNT7A, XCL1, XRCC1, YIPF3, YPEL3, ZBTB4, ZDHHC1, ZNF358, ZNF362, ZNF503, ZNRD2
